Gene lists read by software from the paper's tables and supplementary files (Rummagene). Names were converted to human gene symbols, whatever the organism studied; row order is not kept.

Genes (18): GAPDH, MMP2, MMP9, P2RX1, P2RX2, P2RX3, P2RX4, P2RX5, P2RX6, P2RX7, P2RY1, P2RY12, P2RY13, P2RY14, P2RY2, P2RY4, P2RY6, VEGFA
Column: fphar-09-00500.nxml--Gene
Caption: the University of Louisville and regulations established by the NIH. Expression patterns of kininogens **1**  Primer sequencesP2X1P2X2P2X3P2X4P2X5P2X6P2X7P2X7AP2X7BP2Y1P2Y2P2Y4P2Y6P2Y11P2Y12P2Y13P2Y14Kininogen 1Kininogen 2β2-microglobulinGAPDHVEGFMMP2MMP9α-satelliteβ-actin

Paper: PMC5968427
